Gene lists read by software from the paper's tables and supplementary files (Rummagene). Names were converted to human gene symbols, whatever the organism studied; row order is not kept.

Genes (10): LBR, LEMD2, LEMD3, MYORG, NUP133, NUP210, NUP50, NUP98, PLPP7, SUN1
Column: v1.xml-Table_1-NE_component

Paper: PMC3587307
